Source: Rummagene, which extracts columns of genes from supplementary tables. Genes are given as human symbols even where the study used another organism, and not in the table's order.

Genes (6): SLC7A14, UBQLNL, APOB, PHF3, SLC25A43, PTK2B
Column: ncomms4517.pdf-2-Unnamed_0

Genes (15): CROT, FAM180B, F8, SLC7A14, PTK2B, GGN, SLC25A43, USP37, APOB, ESPL1, UBQLNL, OR1L6, KIRREL2, PHF3, OR2T27
Column: ncomms4517-s1.pdf-0-Gene_symbol
Caption: Supplementary InformationSupplementary Figures 1-9 and Supplementary Tables 1-3

Paper: PMC3974215
